Paper: PMC9703440
Source: Rummagene, which extracts columns of genes from supplementary tables. Genes are given as human symbols even where the study used another organism, and not in the table's order.

Column: 41467_2022_34969_MOESM8_ESM.xlsx-Figure5-Unnamed_1
Genes (128): PAK6 RBSN SREBF1 GJA1 SCN10A USP21 LIMK1 SKP2 H3C1 PGRMC1 RUNX2 HSPA5 GSK3B CLIC1 PDX1 MAFA AHNAK FOXO3 H3-3B CEBPA STMN1 TAB1 NFATC4 IFNAR1 AR BCL2 EZH2 DROSHA CASP8 RPS6KA5 BACE1 CALD1 ATG5 STAT1 MAOA GATA3 SMAD9 NFATC1 RBPJ SHC1 EPS15 MKNK1 NCOA3 RPS6KA4 NCOA2 EEA1 MITF F3 BAZ1B KRT8 STAT3 JDP2 MEF2C MRTFA SLC6A4 TCF3 DLX5 SIAH2 CDKN1A E2F4 BCL2L1 MYB S100A9 NR3C1 KARS1 DDX5 ZNHIT1 RB1 ETV6 PSMD1 CDKN1C BTG2 HSPB1 ESR1 MDM4 CORO1B MZF1 IWS1 SLC9A1 FOXC2 CACNG2 KCNB1 SCN8A RARG RPS27 FGFR1 MYF6 ELAVL1 PRKCE HNRNPH2 PXN ELK1 PTPN7 ASS1 EWSR1 CCND2 EIF4EBP1 BCL2L11 XBP1 PPARGC1A ADAM17 NCF1 AIMP2 PRDX6 FPR1 HNF4A RIPOR1 HSF1 RANBP2 STAT4 SMARCD3 FOXO1 HBP1 SOX9 ATF6 KHSRP HNRNPH1 NOXA1 CRYAB EIF2AK2 CDX2 DDIT3 RCAN1 CASP3 MAPKAPK5 PIP4K2B MEF2A TWIST1
